Paper: PMC11536060
Source: Rummagene, which extracts columns of genes from supplementary tables. Genes are given as human symbols even where the study used another organism, and not in the table's order.

Column: mmc1.docx-7-Patient_ID
Genes (6): GASK1B, MIF4GD, PLGRKT, SPC25, TDP2, TMIGD3
